Paper: PMC7131892 (part 150 of 222)
Gene lists read by software from the paper's tables and supplementary files (Rummagene). Names were converted to human gene symbols, whatever the organism studied; row order is not kept.

Column: NIHMS1554664-supplement-Sup_DataSet_4.xlsx-GO_MS_FB-Unnamed_208
Genes (28): ADCYAP1, AHNAK, BARD1, BDKRB2, CFAP74, FABP1, FGF2, GJA1, IL12A, ITGB1, KCNIP4, KPNA7, LCK, LDLR, MDM2, MDM4, MIS18BP1, MSRB2, NUP35, ONECUT3, PTPN14, PYHIN1, RAB4B, RHOB, RNF113B, SOCS4, TAF7, TSSK4

Column: NIHMS1554664-supplement-Sup_DataSet_4.xlsx-GO_MS_FB-Unnamed_209
Genes (27): ACTG1, ADD3, AGT, APOE, ATP4B, CIITA, CNKSR1, DLG5, DNLZ, F2R, FBLN7, G6PC2, GFRA2, HECW2, HHEX, ICOS, IWS1, LAIR1, LGALS9, NOVA1, NPAP1, OPRL1, PELI2, RPTOR, RYBP, SGO1, TRPC3

Column: NIHMS1554664-supplement-Sup_DataSet_4.xlsx-GO_MS_FB-Unnamed_210
Genes (28): BBS10, BDH2, CD300A, COLEC10, COLGALT1, CSNK1G1, CXCL9, DHX38, EFNA1, EXT2, GAS2, HERC3, HMCN1, IL1B, KCNK1, KCNK18, LIMD1, MAU2, MED21, NF2, PDE3B, THOC7, TIPARP, TNFSF15, ULK3, VAV1, ZGLP1, ZSWIM7

Column: NIHMS1554664-supplement-Sup_DataSet_4.xlsx-GO_MS_FB-Unnamed_211
Genes (28): ACTN4, ADAMTS12, BCL2L11, CDC16, EBF2, EGF, FFAR1, HCLS1, HERC6, HTR2B, MYLK3, OR13F1, P2RY12, PDE2A, PHB2, PHLDB2, PROS1, PTPRK, RAB26, RCHY1, SNAPIN, SOD1, STARD4, STK32A, TAGLN, TMEM259, TXNL4B, ZC3H12A

Column: NIHMS1554664-supplement-Sup_DataSet_4.xlsx-GO_MS_FB-Unnamed_212
Genes (27): ABCA3, AKT1, ALDOA, ARPC1B, CDK1, CEBPD, CHP1, EDNRB, GJA1, GPR183, HAX1, HERC5, LILRB4, LPP, NOL3, NPM1, PDPK1, PEX2, PPP3CA, PRKCD, PTPRR, RGMA, RNF180, SIAH3, SNX9, STING1, WNK4

Column: NIHMS1554664-supplement-Sup_DataSet_4.xlsx-GO_MS_FB-Unnamed_213
Genes (28): ANGPT1, CAV3, CEBPA, CHMP2A, CHP1, EIF4A3, HHEX, HSPA2, INPPL1, IRGM, ITGB1, KCNJ11, MINK1, PDE4B, PRKCE, PSEN2, PTPRD, RAB31, RNF185, ROBO1, RPS3A, RUVBL2, SHH, SLBP, SLC39A8, SRSF1, TUBGCP2, WDTC1

Column: NIHMS1554664-supplement-Sup_DataSet_4.xlsx-GO_MS_FB-Unnamed_214
Genes (28): ABCE1, ARHGAP26, BARHL2, BCL2, CUL4A, DAB2, F2RL3, GATA4, GDPD1, GEMIN7, GET4, HIP1R, HOXB7, HOXB9, KCNMB2, KLHL1, LATS1, LCK, MAPK4, MCRS1, MUC6, NODAL, PIP4P1, PLCZ1, RAB24, SOX17, STING1, WDPCP

Column: NIHMS1554664-supplement-Sup_DataSet_4.xlsx-GO_MS_FB-Unnamed_215
Genes (27): AKAP9, BIN1, CCBE1, CRABP2, DIXDC1, DNAAF1, EXOC6B, G3BP1, GAS2L1, HUNK, HYPK, IFNB1, KIF5B, LATS1, LRRK2, MUC1, PELI2, PRCC, PTAFR, RAB11FIP4, RANBP3L, SLC39A5, SLC9A8, SSBP3, TTC7B, UBASH3B, VCP

Column: NIHMS1554664-supplement-Sup_DataSet_4.xlsx-GO_MS_FB-Unnamed_216
Genes (27): AGPAT2, APOD, CD300LF, ENPP3, FRS2, GFAP, GNA12, GRIN2A, GRK2, HAUS8, HAX1, HNRNPLL, KEL, MMP14, OR10A4, PACSIN3, PRCP, PRKDC, RALB, SIK1, SLU7, TMBIM6, TWF1, UBE2Q2, USP7, WNT7A, YWHAH

Column: NIHMS1554664-supplement-Sup_DataSet_4.xlsx-GO_MS_FB-Unnamed_217
Genes (27): ACSM1, ADORA2A, AKR1C3, AKT1, CAP1, EGFR, EPS8, FOXL2, FZD1, GID4, HEXIM1, METTL21C, PCDH7, PDE1C, PHLDB2, PINX1, PLA2G1B, PSMC3, RAB5A, RHOC, SHH, SNRNP200, SUMO2, TNKS, TOP2A, WWP2, YAP1

Column: NIHMS1554664-supplement-Sup_DataSet_4.xlsx-GO_MS_FB-Unnamed_218
Genes (26): ANAPC11, ATF4, ATR, CCT8L2, CDK5, CNTN2, DQX1, FPR3, FZD7, GOLGA4, ITGAM, LCOR, LMTK3, MYO1E, MYOF, NELL1, PIP4K2C, PLCL2, POM121, PSTPIP2, RAN, REM2, RPL7, S1PR1, TMEM108, TUBG1

Column: NIHMS1554664-supplement-Sup_DataSet_4.xlsx-GO_MS_FB-Unnamed_219
Genes (25): AGTR1, B4GALNT2, BTRC, CARD9, CBX4, CDK5R1, CNGA1, DIAPH1, FEZ2, HCN4, IPO4, JMY, MCHR1, NIF3L1, NIPA2, PHAX, PLK4, POLR2D, PPP4R1, RPL7A, RPS27L, SLC34A2, TIAM1, TMED10, VPS4A

Column: NIHMS1554664-supplement-Sup_DataSet_4.xlsx-GO_MS_FB-Unnamed_220
Genes (26): ARK2C, BAG5, CD14, DMBT1, DSCAM, FIP1L1, HSF1, KCNC1, KCNRG, MPPE1, MYH10, NCOR2, NF1, NODAL, PIP5KL1, PLEKHH2, PML, PPFIA1, PRKACB, RAP1GDS1, RSU1, SLIT2, SNCA, SYK, ULK1, WDR19

Column: NIHMS1554664-supplement-Sup_DataSet_4.xlsx-GO_MS_FB-Unnamed_221
Genes (26): ACAA2, ATP1B2, CAPN5, CCNA1, DYRK3, ERN1, FBXO15, INPP5K, IQGAP2, METTL14, MMP14, MYO10, NOL3, NOL6, PDE5A, PIK3CD, PRKN, PTPRN2, RGPD4, S100A14, SERPINB12, SKI, STK39, SYT9, TCF4, UTRN

Column: NIHMS1554664-supplement-Sup_DataSet_4.xlsx-GO_MS_FB-Unnamed_222
Genes (26): ARID5A, CD55, CEACAM3, CRACR2A, CSNK1A1L, DCDC2, ENPEP, FEM1A, FZD1, GRHL3, HNRNPU, KPNA5, MAP3K21, NDUFA13, NEMF, NOS1AP, PAK1, PDPK1, PIK3R1, PIP4P2, PLEKHG5, PLK1, RASA1, SOAT2, SPART, WASF3

Column: NIHMS1554664-supplement-Sup_DataSet_4.xlsx-GO_MS_FB-Unnamed_223
Genes (24): ACVRL1, AFG3L2, APOE, C3AR1, CBLC, CDC42BPA, ECI1, FPR2, HCLS1, IMPACT, KCNMB1, KCNU1, LRRCC1, MAPT, MYBPH, PPM1J, RPS3, SKI, SMAD3, SRC, SYBU, TSC1, WNT9B, ZMAT2

Column: NIHMS1554664-supplement-Sup_DataSet_4.xlsx-GO_MS_FB-Unnamed_224
Genes (26): ACOX2, ACTR3B, ARHGAP18, ARHGAP35, ASTN2, C1D, CPSF2, DCAF1, DPP6, ENAH, FPR1, GRHL3, HYOU1, MAP1A, NOSIP, NPFF, NUMB, PAK2, PELI1, PXYLP1, RPF2, SCG2, SLC39A6, SUMO2, VAMP2, WTAP

Column: NIHMS1554664-supplement-Sup_DataSet_4.xlsx-GO_MS_FB-Unnamed_225
Genes (26): ACTN4, ADAR, ARRB2, ASTL, CAMK1D, CAMK2D, CCL11, CCNB1, CEP57, COP1, CR1L, EGFR, GAA, HES5, INPP5E, ITGB1, LUC7L2, NOL8, PHB1, PPEF2, RNF207, SLC12A8, SWAP70, TMEM150A, TPM1, TTN

Column: NIHMS1554664-supplement-Sup_DataSet_4.xlsx-GO_MS_FB-Unnamed_226
Genes (26): AQP1, BBS4, C3AR1, CD2AP, CDK7, CHEK2, CHP2, CXCR6, DIXDC1, DOCK5, EPO, FBXO22, FMN2, INPP5D, LRRK2, MICAL2, PARD3, PEF1, PLCG2, PLK2, POLR2K, PPP2R2B, STAC2, TFDP1, UFC1, WNT9B

Column: NIHMS1554664-supplement-Sup_DataSet_4.xlsx-GO_MS_FB-Unnamed_227
Genes (26): ARL8B, CACNA1A, CACNG6, CELF1, CLEC4C, CYP7B1, DLL1, DTL, FER, FXYD1, GTF2H2, HDAC2, HTR7, IPO9, IRS1, KCNMA1, LOXL2, MYLK3, ORMDL3, PDE6D, PRKD1, RILP, SMAD3, STC1, TWF1, VANGL2

Column: NIHMS1554664-supplement-Sup_DataSet_4.xlsx-GO_MS_FB-Unnamed_228
Genes (24): ADAM17, ADCYAP1, ADM, AZU1, CPT1C, DDB1, DRD1, DUSP2, EPS8, FZD5, GPATCH3, HRC, MYLK4, RORB, SLC39A3, SNRPD1, SPIRE1, SPRN, SRC, TNNI1, TRPT1, UBR3, VEGFB, WHAMM

Column: NIHMS1554664-supplement-Sup_DataSet_4.xlsx-GO_MS_FB-Unnamed_229
Genes (25): ARL14EP, CABLES1, CD247, CLEC12A, CWC15, FBXO22, HOXB13, IFNE, IPO7, LILRB2, MAFB, MARCHF4, MYO1E, NEK5, NRG4, PAK1, PBK, PTPDC1, PYGO2, ROCK2, SOD1, TRPM2, TTBK1, UHMK1, XCR1

Column: NIHMS1554664-supplement-Sup_DataSet_4.xlsx-GO_MS_FB-Unnamed_230
Genes (25): ACTC1, AKT1, ATG4B, CACNG8, CCR9, CDC42EP2, CDCA8, CNEP1R1, E2F4, EGFR, ETFDH, EYA3, FAM170B, FMNL2, INPP5J, MAP3K5, MYBPC3, PJA2, PLEKHH2, POGLUT1, RPSA, SAP18, SLC34A1, TADA1, UBA3

Column: NIHMS1554664-supplement-Sup_DataSet_4.xlsx-GO_MS_FB-Unnamed_231
Genes (25): ADRA2A, APC, ATG3, ATP1B1, CARMIL2, CDC25C, CDC40, CR1, DNAI4, GEMIN6, GJA1, HOOK1, KCNC3, MBP, NUP62, PIK3CD, RAB37, SLC2A5, SMYD3, SPTBN2, TGFBR2, TLK2, UBE2V2, WASF2, ZGLP1

Column: NIHMS1554664-supplement-Sup_DataSet_4.xlsx-GO_MS_FB-Unnamed_232
Genes (25): ARHGAP35, ARL2, ASPH, ATP1B1, CDK4, CEBPA, DAB2, DIAPH1, DMTN, DNAAF1, FCGR3A, FOSL1, GDPD5, IFNA10, INTU, KLHL8, MBNL1, OLR1, PCSK9, PDGFRA, PSKH2, PTEN, STAT3, TMCO1, TWF1

Column: NIHMS1554664-supplement-Sup_DataSet_4.xlsx-GO_MS_FB-Unnamed_233
Genes (25): AIRE, APC, B3GALT1, BDNF, CAMK2G, CWC27, DUSP23, EFNA1, ESPL1, FER, LGALS3, LIME1, MARCHF1, NCKIPSD, PITX2, PKIG, PRKDC, SBK1, SLCO4C1, SMURF1, THY1, TNNI1, UCHL1, XCL1, XCL2

Column: NIHMS1554664-supplement-Sup_DataSet_4.xlsx-GO_MS_FB-Unnamed_234
Genes (23): ABCD2, CASQ1, CCSAP, CDK5R1, CR1, EPS8, HAND2, IFNA2, LGR4, MICAL1, MYL3, PAK1, PER2, PGM5, PHB2, PIP, PTK2, RNF175, SELP, SRP19, SYNJ1, UPF3A, USP37

Column: NIHMS1554664-supplement-Sup_DataSet_4.xlsx-GO_MS_FB-Unnamed_235
Genes (24): ATM, CEBPA, ENAH, FOXH1, HEY1, HNRNPU, INPP5K, LEP, LRRK2, MARCHF6, MDM2, MUC12, PINX1, POU4F2, REN, RHOG, SLC39A1, SPAG17, SPTBN4, SSU72, UBB, USP44, XPO6, ZG16

Column: NIHMS1554664-supplement-Sup_DataSet_4.xlsx-GO_MS_FB-Unnamed_236
Genes (24): ANO6, BTC, CALM2, CHEK1, DENND1B, DLG4, ECSCR, FHOD1, FMN2, INS, JMY, LONRF2, LRP5, NEK3, PDE9A, PSEN2, RGS14, RUSC1, SHH, SKP2, SORBS2, SPOCK3, SREK1, TBC1D10C

Column: NIHMS1554664-supplement-Sup_DataSet_4.xlsx-GO_MS_FB-Unnamed_237
Genes (22): CALM2, CCR5, CKAP2, DEFB4B, DLC1, IP6K1, LAT, NMD3, PDCD6, PLEKHH2, RAB6A, RNF139, RNF145, RPL30, SAXO1, SCN1A, SRC, SRSF12, SYT4, TAL1, TAOK2, VILL

Column: NIHMS1554664-supplement-Sup_DataSet_4.xlsx-GO_MS_FB-Unnamed_238
Genes (23): AGTR1, ATP8A2, CKAP2, GRB2, HMGA2, IFNA1, KIF5A, LYN, MMP14, MUC5AC, MYL3, NAPEPLD, NOS3, PDPN, RHOG, RMND5B, SETDB2, SNUPN, SOCS5, SPHK1, TMEM123, TRPM8, TSEN2

Column: NIHMS1554664-supplement-Sup_DataSet_4.xlsx-GO_MS_FB-Unnamed_239
Genes (23): ALKBH4, ANO6, BRIP1, CALR, CD19, CDK1, COA8, EEF1A1, EPHB2, FZD1, GJA1, KLHL3, LATS2, LCP1, MATN1, MTERF3, OSR2, PLCD3, PTEN, STAC, STK39, TRPC1, UBA52

Column: NIHMS1554664-supplement-Sup_DataSet_4.xlsx-GO_MS_FB-Unnamed_240
Genes (23): BLID, CSNK1G3, CSRP1, CTHRC1, DDX19B, FMNL3, GRB2, HYDIN, IRGM, PLPP3, PTPN11, RAC1, RNF44, RPS7, SARAF, SIX2, SLIT2, SMC2, SYCN, TOP1, TRPC1, VANGL2, WNT7A

Column: NIHMS1554664-supplement-Sup_DataSet_4.xlsx-GO_MS_FB-Unnamed_241
Genes (23): ABCA13, ACTC1, AKAP13, ALPL, CABP1, CCR8, CD28, CORIN, DYRK1A, ERMN, GRIN2B, KIF26B, MYC, NEK7, NEXN, PTPN22, RBM14, RNF217, SNCA, STK38L, TSC1, USP19, ZFYVE27

Column: NIHMS1554664-supplement-Sup_DataSet_4.xlsx-GO_MS_FB-Unnamed_242
Genes (21): AP3S2, ARPC5, BANP, BIN1, BPNT1, CAMK2D, CCAR2, CHUK, DEPTOR, ERBB4, EXOC3, FRZB, KIF13A, PKIA, PSMC3, SCRIB, SHPRH, TLR9, UHMK1, YWHAQ, ZYX

Column: NIHMS1554664-supplement-Sup_DataSet_4.xlsx-GO_MS_FB-Unnamed_243
Genes (21): ABI1, ACP6, ACTG2, ANK2, APLNR, ASB15, CAMK4, CFAP251, CXCR2, EXT1, FMN2, HDAC3, IFNA7, LILRA4, NUMA1, PTPN11, RELA, RPL8, SON, SPINT1, XIRP2

Column: NIHMS1554664-supplement-Sup_DataSet_4.xlsx-GO_MS_FB-Unnamed_244
Genes (22): ADAMTS16, ADIPOQ, ARPC1A, ASB10, CDK5RAP2, CELF3, CLDN10, DNAH3, DUSP19, FES, ITGA5, KCNMA1, MALT1, NUSAP1, PDLIM5, RPH3AL, SLC30A5, SMTNL1, SPIC, STK32B, TRIB1, XIRP2

Column: NIHMS1554664-supplement-Sup_DataSet_4.xlsx-GO_MS_FB-Unnamed_245
Genes (22): AGFG1, ARPC5L, CCR3, DMTN, FBXO25, FNIP1, JAK1, KCNMB1, KIF23, LMOD3, MSX1, NIPSNAP2, PRKCA, RAP2B, SGPP2, SLC35C1, SMARCC1, TICAM2, TMEM100, U2AF1, UBQLN1, WHAMM

Column: NIHMS1554664-supplement-Sup_DataSet_4.xlsx-GO_MS_FB-Unnamed_246
Genes (22): ADGRG3, ALPP, BAG4, BMP10, CCL21, CCR4, CFHR1, CRH, DCHS1, EGFR, FBLIM1, IFNA14, ITGB2, JUP, KNL1, LCK, LMOD1, LRRK1, P2RX4, RRP1B, SNX33, UHRF2

Column: NIHMS1554664-supplement-Sup_DataSet_4.xlsx-GO_MS_FB-Unnamed_247
Genes (22): A3GALT2, ALPG, AP2A2, ARPC2, ARPC5, CDKN2A, CNTN2, CPSF4, DOCK5, FZD5, GPSM1, HAUS2, HTR1B, IFNA13, NDEL1, NRG1, PLK3, RBM4, RIPK1, SLC39A4, TNIK, UBE2V1

Column: NIHMS1554664-supplement-Sup_DataSet_4.xlsx-GO_MS_FB-Unnamed_248
Genes (22): ACTR2, ALPI, CD63, CELF5, CHRM5, CRH, DDR2, FBXO10, FCHSD2, IFNA17, LEP, NCK1, OBSCN, PRKD1, PRKDC, SLC25A25, SMAD3, SPTA1, SPTBN4, STING1, TMEM79, UBXN2A

Column: NIHMS1554664-supplement-Sup_DataSet_4.xlsx-GO_MS_FB-Unnamed_249
Genes (22): ABLIM2, AOPEP, ATP1A1, CACNA1B, CDK19, COLEC10, DGAT1, DMTN, ENDOG, EOMES, GLMN, IFNA4, INPP5J, KIF11, KNCN, LACRT, LRSAM1, LYN, NCSTN, NUMA1, RSRC1, U2AF1L4

Column: NIHMS1554664-supplement-Sup_DataSet_4.xlsx-GO_MS_FB-Unnamed_250
Genes (22): ADORA1, ANKRD11, BRK1, CACNA1B, CAPN2, CUZD1, FBLIM1, FBXW8, HERC4, IRGM, IRS2, KCNH3, PDE4B, RDX, SFN, SHROOM1, SLC39A12, SRSF2, TGFBR2, TMEM179B, TTN, WNT9B

Column: NIHMS1554664-supplement-Sup_DataSet_4.xlsx-GO_MS_FB-Unnamed_251
Genes (21): AGT, ARL3, ATP6V0C, CAMK2G, CAPN2, DMAP1, HTR7, KLHL35, MAGEF1, MAP3K7CL, MIF, MYOZ3, PIP5K1C, PPM1L, PRICKLE2, RAVER1, RBPJ, ROBO2, SNF8, TUBGCP4, XIRP2

Column: NIHMS1554664-supplement-Sup_DataSet_4.xlsx-GO_MS_FB-Unnamed_252
Genes (20): ARIH2, ARPC2, CARMIL2, CDK20, CEP55, CFAP221, CRIPTO, FGF3, FOXI1, GSTO1, HEYL, KLHL1, LAMP1, NOS3, NRG3, PTPN13, RRS1, SERPINE2, SNRNP25, SPTBN5

Column: NIHMS1554664-supplement-Sup_DataSet_4.xlsx-GO_MS_FB-Unnamed_253
Genes (21): ADM, ARHGAP35, AXIN2, BBS5, CAB39, CALR, CFL2, CNNM2, FCAR, GBA1, IFT172, IRS2, KIF20B, MAGOH, MAPK13, NFASC, PPARA, PPM1K, PRKDC, SPRY1, UBE3B

Column: NIHMS1554664-supplement-Sup_DataSet_4.xlsx-GO_MS_FB-Unnamed_254
Genes (20): APOD, CLASP2, CYP1B1, FPR3, HYAL3, INPPL1, INTU, MTMR14, PHKG2, PTPN11, RAVER2, RNF144A, SCN2A, SEMA4C, SERPING1, SOCS4, TMC2, TRIM46, VAV2, ZNF365

Column: NIHMS1554664-supplement-Sup_DataSet_4.xlsx-GO_MS_FB-Unnamed_255
Genes (20): ACTR2, ADH7, ANXA5, CCNB2, CCR1, CLASP2, DMBT1, FBXO4, FGF5, GEMIN4, JPH2, OAZ2, PITX2, PKNOX2, PTPRJ, SCN7A, SEMA4D, SPTBN4, ZEB2, ZNF326

Column: NIHMS1554664-supplement-Sup_DataSet_4.xlsx-GO_MS_FB-Unnamed_256
Genes (19): ADRA2A, AP2M1, BIN1, CACUL1, CDC25A, CLMN, DYRK1A, EMILIN1, GPR15LG, HAND2, HCLS1, RPS14, SCN2B, SELL, SEPTIN11, SLC30A1, SPTA1, SRC, YOD1

Column: NIHMS1554664-supplement-Sup_DataSet_4.xlsx-GO_MS_FB-Unnamed_257
Genes (20): ADGRB1, ARK2N, BRAF, CACNB2, CENPE, CNR2, DLC1, DUSP7, ECI2, FABP1, FOXQ1, GPM6A, IWS1, KRT8, NPHS1, NPM1, PLCB3, SERPINA5, TOR1A, TRIM54

Column: NIHMS1554664-supplement-Sup_DataSet_4.xlsx-GO_MS_FB-Unnamed_258
Genes (20): ADAMTS14, ADRA2A, ALOX15, ATG10, CWC22, DNALI1, HOXB9, ITPR1, LEF1, MTOR, PINK1, PPM1M, RNF41, S100A14, SETD2, SLC4A2, STXBP1, SYNPO2L, TBX20, TMEM63A

Column: NIHMS1554664-supplement-Sup_DataSet_4.xlsx-GO_MS_FB-Unnamed_259
Genes (20): CACNA2D4, CD55, CFAP100, DRAXIN, F2RL2, HEY1, INPP5F, MYO1A, MYPN, NEDD1, PPP4R2, PRKAG1, PSKH1, SEMA4A, SLC31A2, TANC2, TMEM259, TRIM36, VEGFC, YWHAZ

Column: NIHMS1554664-supplement-Sup_DataSet_4.xlsx-GO_MS_FB-Unnamed_260
Genes (20): ABI2, ARPC5, BSN, CACNA1C, CHST11, ENPP6, EVL, HIPK4, HNRNPK, ITPR1, MAP1A, MED21, MME, PLPP4, RGMA, RIPK1, SHH, SNRPE, SYCP3, U2SURP

Column: NIHMS1554664-supplement-Sup_DataSet_4.xlsx-GO_MS_FB-Unnamed_261
Genes (20): AKAP6, ARF6, BRCA2, CACNA1C, CAV3, CD47, CDC42EP3, DLC1, FXYD6, GLT6D1, GRIK2, KPNA2, KRT19, KRT71, LSM6, PKN3, RANBP2, SRC, TBC1D21, UBLCP1

Column: NIHMS1554664-supplement-Sup_DataSet_4.xlsx-GO_MS_FB-Unnamed_262
Genes (20): ANXA2, BCL2L1, BRSK1, CA3, DLC1, FBXL2, FGF7, FXYD2, IGF2R, ILK, INPP5B, NOD2, NOS3, NPPC, PTH, PTTG1IP, RHOF, SPN, THRB, TRA2A

Column: NIHMS1554664-supplement-Sup_DataSet_4.xlsx-GO_MS_FB-Unnamed_263
Genes (20): BPTF, C5AR1, CPT1B, CTHRC1, ELANE, GPR65, HOMER1, HSP90B1, LMOD3, MELK, MX2, MYO5B, PDP1, PTPRO, PTTG1IP, RMND5A, SEPTIN12, SLU7, TAOK1, THBS1

Column: NIHMS1554664-supplement-Sup_DataSet_4.xlsx-GO_MS_FB-Unnamed_264
Genes (20): ARF6, ARHGAP12, B2M, COX17, DRD3, FBLN5, FBP1, FOXB1, GJA1, GRIN2A, KATNB1, LMOD1, PLPP6, PRKD1, RAB40C, RP9, SIK3, SPTAN1, TPM4, TRIP12

Column: NIHMS1554664-supplement-Sup_DataSet_4.xlsx-GO_MS_FB-Unnamed_265
Genes (20): AK8, CEBPB, CHEK2, CORO6, EDNRA, HCN4, INPPL1, KIF2B, LONRF1, NEK8, PARVA, PPIB, PSAP, SACM1L, SLC30A6, TPM1, TRIM46, TSC1, USP49, XPOT

Column: NIHMS1554664-supplement-Sup_DataSet_4.xlsx-GO_MS_FB-Unnamed_266
Genes (20): ARNT2, ARPC2, CATSPER3, CLTC, EEF2, FASTK, FLI1, LCAT, LPAR1, MYLK3, PIP4P1, PRKG2, RET, SIRPA, SQSTM1, STING1, TRIM11, TSC1, UBE2G2, YWHAB

Column: NIHMS1554664-supplement-Sup_DataSet_4.xlsx-GO_MS_FB-Unnamed_267
Genes (20): ADORA1, CFL1, DRD1, GAREM1, GPD1L, KATNB1, MCOLN2, NTRK1, PDIA3, PLIN5, PRKN, PXK, RPS6KA4, SH3RF1, SMPD1, SPINT1, STOX1, SVIP, TRPC3, VIRMA

Column: NIHMS1554664-supplement-Sup_DataSet_4.xlsx-GO_MS_FB-Unnamed_268
Genes (20): ACAD11, BTRC, CACNA2D1, CLEC4C, CXCL9, ELOC, GJA1, HGS, HOXC5, KIF2B, KPNA7, MOBP, NDEL1, PLD4, PRDM15, PRKAA2, PSIP1, SPTA1, SUCNR1, TPM4

Column: NIHMS1554664-supplement-Sup_DataSet_4.xlsx-GO_MS_FB-Unnamed_269
Genes (20): BMPR2, CR1, DDAH1, EGF, FRS2, HNRNPK, KIF2C, MAPKAPK2, MYO1A, NDUFA13, NPAP1, PDIA3, PI4KA, RABGEF1, RARG, RYK, SRP68, SSH2, THY1, XIRP1

Column: NIHMS1554664-supplement-Sup_DataSet_4.xlsx-GO_MS_FB-Unnamed_270
Genes (20): AMACR, CACNA2D1, CTNNB1, DEFA1, DUSP18, EPB42, ERCC3, FBXL18, JPH3, NUF2, P3H4, PCF11, PPP1CC, SNTB2, SP3, TMBIM6, TMEM100, TMEM225, UCN, USP7

Column: NIHMS1554664-supplement-Sup_DataSet_4.xlsx-GO_MS_FB-Unnamed_271
Genes (20): ANGPT1, APP, DECR2, DMRT2, DOK6, HDHD2, HIPK1, HMCN1, ILK, IRF2, LILRB3, MAP1A, METTL21C, PDE2A, PRKCD, PRPF18, PTK2, RNF20, SUMO2, UBASH3B

Column: NIHMS1554664-supplement-Sup_DataSet_4.xlsx-GO_MS_FB-Unnamed_272
Genes (19): ANTXR1, ARFIP1, CHP1, CPSF2, CXADR, DCHS1, DNAAF19, ENSA, HOXB2, LRRK2, LTB4R2, MED7, MYOM3, NRAS, NT5DC2, REM2, SLC24A2, STK36, XIRP1

Column: NIHMS1554664-supplement-Sup_DataSet_4.xlsx-GO_MS_FB-Unnamed_273
Genes (19): BACH1, BDKRB2, CKLF, CPNE1, F2RL1, GLMN, GREM1, KCNH5, KIF2C, LRRK2, MICU3, MYO5B, MYO7B, NEK10, NUDT21, POGZ, SF3B3, SNTB2, TTN

Column: NIHMS1554664-supplement-Sup_DataSet_4.xlsx-GO_MS_FB-Unnamed_274
Genes (19): APOD, CHRM1, DPT, FBXW8, FHIT, GHRL, JTB, MCU, MIF, MYRIP, PML, RICTOR, SH3RF2, SMAD3, SNRPD1, STIM1, TGFBR2, TM4SF20, VAMP2

Column: NIHMS1554664-supplement-Sup_DataSet_4.xlsx-GO_MS_FB-Unnamed_275
Genes (18): AKR1C3, ATG7, ATP2B2, CASQ1, DNAAF19, ECSCR, FOSL1, GPER1, INPP5D, MAP2K1, NFAM1, NUAK2, PDPK1, PRKCE, RBFOX3, SDE2, TPM4, UBE2L6

Column: NIHMS1554664-supplement-Sup_DataSet_4.xlsx-GO_MS_FB-Unnamed_276
Genes (18): ARL8A, CACNA1D, CDK5R2, CTNNB1, FBXO32, FOXC2, LYN, NCOR1, NOS3, POM121, PRKCI, PRUNE1, PTK2, PTPN9, SERPINB10, SPINT2, SRRM2, SVIP

Column: NIHMS1554664-supplement-Sup_DataSet_4.xlsx-GO_MS_FB-Unnamed_277
Genes (19): ADCYAP1, CACNA2D3, CDK5, CDK5R1, CTNNB1, DCLK3, DDRGK1, IPO4, ITGB3, LIMS1, NANP, NSMCE2, OR2C1, POLR2G, RHOB, RNF207, TICAM2, TPM3, WIPF2

Column: NIHMS1554664-supplement-Sup_DataSet_4.xlsx-GO_MS_FB-Unnamed_278
Genes (18): ALCAM, ARRB2, CALM2, CFL2, DDOST, ENC1, F11R, HAX1, KLHL40, MOBP, NF1, PFKFB3, RBPJ, SF1, SLC30A2, SNRK, SOX11, STYX

Column: NIHMS1554664-supplement-Sup_DataSet_4.xlsx-GO_MS_FB-Unnamed_279
Genes (18): ACTA1, ANKRD53, ARF6, CDC40, CNNM4, MDM4, MINK1, PDCD6IP, PPM1D, PRKCD, RGPD4, RNF111, SEC24C, SEMA4C, SEPTIN2, STC1, TARM1, TLN2

Column: NIHMS1554664-supplement-Sup_DataSet_4.xlsx-GO_MS_FB-Unnamed_280
Genes (18): ANKRD53, CAMKV, CDH2, DEAF1, DYNLRB2, FEM1B, KPNA5, PDE7B, PKD1L1, RALB, SIGLEC14, SMURF1, SNRNP48, SYNPO, TNFRSF11A, TNNI1, TRIM63, TSC1

Column: NIHMS1554664-supplement-Sup_DataSet_4.xlsx-GO_MS_FB-Unnamed_281
Genes (18): DSCAML1, KCNE2, LRIG2, MGAM, PKP4, PTEN, RET, RNF166, RPS7, SNTB1, STAC2, STC1, STK17A, STXBP6, STYX, TMEFF2, USP39, ZEB2

Column: NIHMS1554664-supplement-Sup_DataSet_4.xlsx-GO_MS_FB-Unnamed_282
Genes (18): ARHGAP42, ARL13B, CACNA1A, CLEC5A, CYCS, DYNC1LI1, ESPNL, FBXW5, GRB2, HNRNPH1, KCNE2, LMTK2, MYOZ2, RCAN1, ROBO1, SDAD1, TLN2, UBE2J1

Column: NIHMS1554664-supplement-Sup_DataSet_4.xlsx-GO_MS_FB-Unnamed_283
Genes (18): ACTC1, ATP13A2, AVPR1A, CD2BP2, CENPC, CSNK1E, IPO9, IRX2, ITGB3, KLF11, PHKG1, PHLDB2, PPP1CA, PTK2, RIC8A, SIK1, SYNPO2, UBE2Z

Column: NIHMS1554664-supplement-Sup_DataSet_4.xlsx-GO_MS_FB-Unnamed_284
Genes (17): ACE, APP, CALM3, CCNA2, CDK5, ILK, MYRIP, NKX2-6, PDE3A, S1PR1, SLIT2, SMURF1, SNTB1, SNTG2, SNUPN, TNFSF12, UBR1

Column: NIHMS1554664-supplement-Sup_DataSet_4.xlsx-GO_MS_FB-Unnamed_285
Genes (17): ABR, AKT1, ALX1, AMFR, CEBPA, CORO1B, FASTK, GABARAP, GNB2, NDEL1, PCBP1, S100A1, SFRP2, SMG5, SMPDL3A, SNCA, SOSTDC1

Column: NIHMS1554664-supplement-Sup_DataSet_4.xlsx-GO_MS_FB-Unnamed_286
Genes (17): CACNG8, CDH2, CFL1, CHRNB2, ECSCR, FZD2, HNRNPA3, KRT27, NPR2, PDGFC, PEX11A, SFRP2, SPRN, SSH3, SYK, SYNPO2, UBE2J2

Column: NIHMS1554664-supplement-Sup_DataSet_4.xlsx-GO_MS_FB-Unnamed_287
Genes (17): ARHGAP35, CCR5, CORO1B, CSNK2A3, HOXC9, ISLR2, KCNA10, KIF5B, LSM3, MLLT3, PDP2, PIK3R1, PRKACG, RANBP17, RASA1, SSH3, ZER1

Column: NIHMS1554664-supplement-Sup_DataSet_4.xlsx-GO_MS_FB-Unnamed_288
Genes (16): AKAP13, ATP1B1, BOD1, CALM3, CCL11, CDC42EP5, CFL1, FCRL3, INS, IQGAP2, MED27, PPP1R3B, SARNP, SCRIB, TSEN34, WNK2

Column: NIHMS1554664-supplement-Sup_DataSet_4.xlsx-GO_MS_FB-Unnamed_289
Genes (17): BFSP2, DAG1, DNAAF4, DYNLT1, ID4, IPO7, MELK, ORAI2, PLRG1, PTPRM, RASA1, RILP, RPL38, SETD2, SPTBN4, UBE2Q1, XCL1

Column: NIHMS1554664-supplement-Sup_DataSet_4.xlsx-GO_MS_FB-Unnamed_290
Genes (16): ARHGAP18, CASQ1, CDCA5, CNP, DAG1, FBXL13, GRIN2C, KRT19, PHLDA2, PPIH, PPP1CA, S100A1, SERPINF2, SMN2, SPTBN2, STK32C

Column: NIHMS1554664-supplement-Sup_DataSet_4.xlsx-GO_MS_FB-Unnamed_291
Genes (16): CFL1, CLP1, EPHA1, EXT1, FBXO27, FGA, GCSAM, HCRT, ILK, KCNH1, MYL3, PEAK1, PHOSPHO1, PTGDR, RNPS1, STRA8

Column: NIHMS1554664-supplement-Sup_DataSet_4.xlsx-GO_MS_FB-Unnamed_292
Genes (16): BDKRB2, BIN3, CSPG4, CYP11B1, CYP7B1, FGB, HCN3, KLHL10, MAPK7, MYO1H, NCAPG2, NUP62, PPM1E, RBM4B, TBX1, TPCN2

Column: NIHMS1554664-supplement-Sup_DataSet_4.xlsx-GO_MS_FB-Unnamed_293
Genes (16): ARF1, ASB16, BIN3, CDKN2A, CFAP46, CHRM1, CTDSP2, JUP, LRP5, NCKIPSD, PRKCB, RARG, RBM4, SELENON, SOCS3, SYNE3

Column: NIHMS1554664-supplement-Sup_DataSet_4.xlsx-GO_MS_FB-Unnamed_294
Genes (16): CHMP7, CNIH3, CSRP2, DRC3, IL7R, KCNJ3, MAFF, MED11, MSRB2, MYO1D, PHB2, PLK1, PRPF8, PTPN2, SLC30A7, VANGL1

Column: NIHMS1554664-supplement-Sup_DataSet_4.xlsx-GO_MS_FB-Unnamed_295
Genes (16): ATP23, BMP10, C2CD2L, CALM2, CCNF, DDX23, EIF6, HOXB2, NIPAL1, PBX1, PFN4, PPP2R2D, RAB3B, SLC39A12, TERF1, YES1

Column: NIHMS1554664-supplement-Sup_DataSet_4.xlsx-GO_MS_FB-Unnamed_296
Genes (15): ADRB2, ANKRD1, CDK5R1, CTDNEP1, FZD4, HAUS6, MAP4K2, NPPC, RHOG, RSPH9, SART1, SCN1A, SYVN1, UCN, ZFP36L1

Column: NIHMS1554664-supplement-Sup_DataSet_4.xlsx-GO_MS_FB-Unnamed_297
Genes (16): ATP1A1, CCR1, CDKN2A, CFL1, CSTF3, EPS8L2, GLMN, NT5DC1, PBK, PLCD1, PTAFR, RPLP2, SERPINH1, STAC, STRADA, ZYG11B

Column: NIHMS1554664-supplement-Sup_DataSet_4.xlsx-GO_MS_FB-Unnamed_298
Genes (15): ADORA1, ARL6IP5, CCDC63, CD151, FLII, FOXD3, GDPD4, HJV, KDF1, KLHL21, NPR1, PAK1, PARD3, SPINK1, TSLIG1

Column: NIHMS1554664-supplement-Sup_DataSet_4.xlsx-GO_MS_FB-Unnamed_299
Genes (14): ARV1, CLK2, CPA3, FLII, FOXL1, MAP2K1, MYOZ1, P2RY1, PTPN11, RPS3, SLC30A8, TRIM58, TRPC1, WNT7B

Column: NIHMS1554664-supplement-Sup_DataSet_4.xlsx-GO_MS_FB-Unnamed_300
Genes (15): ADRA1B, CAPZA3, CDC42EP2, CSNK1G1, FOXC2, GPER1, HAP1, INCENP, KLHDC8A, MESP2, PLD6, PLEC, POLR2L, SNCA, UCN

Column: NIHMS1554664-supplement-Sup_DataSet_4.xlsx-GO_MS_FB-Unnamed_301
Genes (15): ALDOA, CAMK2D, DSN1, ENPP7, GAK, HNRNPA0, NOS3, PPP1R42, SLC26A5, SOX11, SPTBN2, STK32A, TRIM17, ZC3H12A, ZP3

Column: NIHMS1554664-supplement-Sup_DataSet_4.xlsx-GO_MS_FB-Unnamed_302
Genes (15): ANK2, BBS1, BUB1, CABLES2, CALR, CDK5, ERN1, FSHR, GCNT4, ITGB1, NPY1R, PLCB1, PLEC, RRP7A, ZSWIM2

Column: NIHMS1554664-supplement-Sup_DataSet_4.xlsx-GO_MS_FB-Unnamed_303
Genes (15): CLK3, CRHBP, DEAF1, FBXO41, FZD2, GEM, HMGA2, HOXC6, IGSF22, MAP3K2, NPY5R, PCDH15, PLCXD3, PRKCE, TRAF6

Column: NIHMS1554664-supplement-Sup_DataSet_4.xlsx-GO_MS_FB-Unnamed_304
Genes (14): F2RL1, GEMIN4, HCLS1, HES5, IRX3, KDF1, LATS2, LCK, LRRC8D, NPM1, SIK2, SLC30A5, TMC1, TWF1

Column: NIHMS1554664-supplement-Sup_DataSet_4.xlsx-GO_MS_FB-Unnamed_305
Genes (15): ACP7, ADGRB1, ANKK1, BAIAP2, CD151, ERAP1, FER, KCNMB1, LPAR3, NEB, PUF60, RNF149, TRPV6, VEGFC, ZNF335

Column: NIHMS1554664-supplement-Sup_DataSet_4.xlsx-GO_MS_FB-Unnamed_306
Genes (15): CDK1, CTNNA3, DCST1, EPS8, ERAP2, FES, FGA, GRB2, MICU2, NIPSNAP2, PFN4, POLR2A, PP2D1, PPP1R1C, ZNF568

Column: NIHMS1554664-supplement-Sup_DataSet_4.xlsx-GO_MS_FB-Unnamed_307
Genes (14): AP3S1, CARTPT, CHRNA6, CPAP, DCLK2, DIXDC1, DLL1, FGB, FHL3, FOXE1, KBTBD8, LSM10, PMPCA, PTP4A2

Column: NIHMS1554664-supplement-Sup_DataSet_4.xlsx-GO_MS_FB-Unnamed_308
Genes (15): ACTG1, AKAP13, ANK3, CAPZA3, CRH, DSCAM, JMY, PGP, RNF25, SLC39A2, SMTN, SNRPE, TBX20, ZFPM1, ZNF830

Column: NIHMS1554664-supplement-Sup_DataSet_4.xlsx-GO_MS_FB-Unnamed_309
Genes (15): ALX1, COL1A2, DNHD1, DRD3, PACSIN3, PLEKHH2, PPM1D, PTEN, PTP4A3, RCHY1, SPATA32, STOM, TSEN54, UBOX5, ZNF358

Column: NIHMS1554664-supplement-Sup_DataSet_4.xlsx-GO_MS_FB-Unnamed_310
Genes (15): ADRA1D, ARL6IP4, CACNA1B, CPAP, FBXO40, FLRT2, FMNL1, FZD2, GPER1, HDDC3, IFT54, MYADM, OBSCN, PRKCE, SLC39A13

Column: NIHMS1554664-supplement-Sup_DataSet_4.xlsx-GO_MS_FB-Unnamed_311
Genes (15): ADSS1, BMPR2, CACNB2, CAMK2G, CCL11, CCSAP, CDC42BPG, DTX3L, DUSP8, EXOC3, HAUS1, LMLN, NOS3, SCRIB, SF3A3

Column: NIHMS1554664-supplement-Sup_DataSet_4.xlsx-GO_MS_FB-Unnamed_312
Genes (15): ATP6V0C, CUL5, EXOC7, GSTO1, MFRP, PDE4B, PPP1CA, PRKN, RNF168, SORBS2, SOSTDC1, SPC25, SYNE4, TMEM65, WT1

Column: NIHMS1554664-supplement-Sup_DataSet_4.xlsx-GO_MS_FB-Unnamed_313
Genes (15): ARHGAP42, CCIN, CEBPA, CHRM5, FBXW12, KSR2, PPP1CC, PRKCB, PRPF39, RHOC, SETD2, TMC2, TRAK1, TRIM36, WASHC2C

Column: NIHMS1554664-supplement-Sup_DataSet_4.xlsx-GO_MS_FB-Unnamed_314
Genes (15): ANAPC10, ANXA2, CACNB2, CAV3, CHP1, CORO1B, MRTFB, NT5C1B, PRKDC, RBM11, RRAD, SCN2B, TP53RK, TTN, ZFP36L2

Column: NIHMS1554664-supplement-Sup_DataSet_4.xlsx-GO_MS_FB-Unnamed_315
Genes (15): AVPR1A, CATSPER2, CCNO, CFL1, CRIP2, FMN2, GTF2F2, HOXB4, INPP5J, JPH2, MOS, NF2, POLG2, RNF180, SPRY4

Column: NIHMS1554664-supplement-Sup_DataSet_4.xlsx-GO_MS_FB-Unnamed_316
Genes (15): ADAMTS3, AP2A2, CACNG2, FXYD4, HOXB7, MAPT, MED30, NOTUM, OXSR1, PEAK3, PELO, RARG, RP1L1, SCN3B, SF3B3

Column: NIHMS1554664-supplement-Sup_DataSet_4.xlsx-GO_MS_FB-Unnamed_317
Genes (14): ADRA2A, ANAPC1, DNAH2, ESPN, FOCAD, GRK2, NDST2, NKX2-5, PCBP2, PDE6G, PHB1, RNF183, SSH3, WHAMM

Column: NIHMS1554664-supplement-Sup_DataSet_4.xlsx-GO_MS_FB-Unnamed_318
Genes (13): ADCK5, ANPEP, BAG4, CACNA2D4, CETN3, HECTD2, LOXHD1, PARVB, PPP1CC, RPS26, SHTN1, SPRR4, ZNRF3

Column: NIHMS1554664-supplement-Sup_DataSet_4.xlsx-GO_MS_FB-Unnamed_319
Genes (14): CACNA1C, DDX42, GHRL, HNRNPU, KLHL17, MAP3K11, MARCHF8, NAV2, PDE2A, PPIA, PRKD1, SPTBN2, STIM1, TBX1

Column: NIHMS1554664-supplement-Sup_DataSet_4.xlsx-GO_MS_FB-Unnamed_320
Genes (14): ADCY6, AHCTF1, DYRK1A, EVL, JSRP1, KBTBD6, KCNA6, PARVB, PLCD1, PLK3, SEPTIN9, SMAD3, SOCS3, UBL5

Column: NIHMS1554664-supplement-Sup_DataSet_4.xlsx-GO_MS_FB-Unnamed_321
Genes (14): AFAP1, ANK3, BRAF, BTRC, CACNB3, CCSAP, DUSP28, FMNL1, LEP, PELI3, STIM1, TMEM201, WT1, ZNF830

Column: NIHMS1554664-supplement-Sup_DataSet_4.xlsx-GO_MS_FB-Unnamed_322
Genes (14): AKAP6, AP3M1, ARIH1, ATR, BUB3, DUSP29, LRRK2, MME, NCK1, NPPA, OR51E2, ROBO2, TRPV3, TSEN15

Column: NIHMS1554664-supplement-Sup_DataSet_4.xlsx-GO_MS_FB-Unnamed_323
Genes (14): BAIAP2, BEST1, CUL5, DRD3, MYBPC1, PBX1, PDIK1L, PDLIM7, PTPRT, RBM20, SERPINF2, TNFAIP2, WASF2, WNT7A

Column: NIHMS1554664-supplement-Sup_DataSet_4.xlsx-GO_MS_FB-Unnamed_324
Genes (14): ANXA6, CATIP, CCNE2, DNAH14, EVL, FLCN, FOXC2, KCNJ1, LIME1, PTCH1, PTGDR, PTPN1, RAG1, SLC3A2

Column: NIHMS1554664-supplement-Sup_DataSet_4.xlsx-GO_MS_FB-Unnamed_325
Genes (13): AFAP1, AKTIP, BDKRB2, BDNF, CTNNB1, DMTN, IGF2R, KCNE4, PPTC7, RPS6KB2, SAPCD2, SKA1, SMN2

Column: NIHMS1554664-supplement-Sup_DataSet_4.xlsx-GO_MS_FB-Unnamed_326
Genes (14): ACTC1, CLK2, FBXO22, KCNK13, LETM1, MYL1, MYO18A, NF2, PCBP2, PFN4, PGAP1, RHOC, RNPS1, RXRA

Column: NIHMS1554664-supplement-Sup_DataSet_4.xlsx-GO_MS_FB-Unnamed_327
Genes (14): CDK5R1, CFAP73, CHRM1, ENPP1, FZD7, HOMER1, IL13, MAP3K19, NF2, PFN3, RBMXL1, SVIL, TPPP3, TRIM68

Column: NIHMS1554664-supplement-Sup_DataSet_4.xlsx-GO_MS_FB-Unnamed_328
Genes (14): AHCYL1, ANO6, CARMIL2, CXCL10, DDX47, DPP4, FMN2, GPD1L, KLHL26, MAPT, MYH6, MYO6, POFUT2, ULK1

Column: NIHMS1554664-supplement-Sup_DataSet_4.xlsx-GO_MS_FB-Unnamed_329
Genes (14): COL4A1, COL4A3, CXCL11, FNBP1, GJA1, GRB2, KIAA1586, MRTFA, NIM1K, PARVA, PLCG2, PPIL3, USP16, ZYX

Column: NIHMS1554664-supplement-Sup_DataSet_4.xlsx-GO_MS_FB-Unnamed_330
Genes (14): ARHGAP35, CAPZA3, CATSPER3, CDK20, CXCL10, DYNC2H1, GMFB, HASPIN, ISY1, NRAP, P2RY12, RNF187, STYX, WNT7B

Column: NIHMS1554664-supplement-Sup_DataSet_4.xlsx-GO_MS_FB-Unnamed_331
Genes (13): ADRB2, DNAJB13, FAM20C, HTR1A, MESP2, MPZL1, NIPA1, NSMCE2, NUDT16, RFWD3, SPTBN4, SVIL, UTRN

Column: NIHMS1554664-supplement-Sup_DataSet_4.xlsx-GO_MS_FB-Unnamed_332
Genes (14): CCNB2, CDH4, FAN1, FAT4, KLHL17, KLHL27, KLHL30, PTAFR, RPL10A, SCN3A, SLN, STH, TAOK1, TSSK6

Column: NIHMS1554664-supplement-Sup_DataSet_4.xlsx-GO_MS_FB-Unnamed_333
Genes (13): AJAP1, BABAM2, CNKSR3, DYNLT4, ERN1, HTR1D, INPP5F, MYO5A, NPHS1, NPR1, RNF181, SLC30A1, TGM2

Column: NIHMS1554664-supplement-Sup_DataSet_4.xlsx-GO_MS_FB-Unnamed_334
Genes (13): AP2A1, BLOC1S5, CDC25C, CDC42EP4, DENND5B, GAK, KASH5, KCNJ16, LAYN, MYH6, PROKR1, STYXL2, TMEM129

Column: NIHMS1554664-supplement-Sup_DataSet_4.xlsx-GO_MS_FB-Unnamed_335
Genes (14): ARL2, CACNA2D1, CLK3, FEM1B, FICD, FMC1-LUC7L2, INSC, MITD1, MYADM, PLA2G1B, SHANK1, SPTAN1, SRC, TACR3

Column: NIHMS1554664-supplement-Sup_DataSet_4.xlsx-GO_MS_FB-Unnamed_336
Genes (13): ALOX15, CFAP54, CPLANE1, CSNK1A1L, HCLS1, P2RY1, PARVA, PLPP4, PPP1CB, PRKCE, THY1, UBE2V2, WNT9B

Column: NIHMS1554664-supplement-Sup_DataSet_4.xlsx-GO_MS_FB-Unnamed_337
Genes (13): ADRA1B, INPP5B, JPH3, LRRK2, MIS18A, MYH6, MYO1C, NSMCE1, OXTR, PAK2, RPS29, TMEM37, WNT4

Column: NIHMS1554664-supplement-Sup_DataSet_4.xlsx-GO_MS_FB-Unnamed_338
Genes (13): ADORA2B, ARPC5, BLOC1S3, CHD7, F2R, HES5, MAPK15, NRAP, PDE7A, SON, TRIM56, TSPAN4, UBASH3B

Column: NIHMS1554664-supplement-Sup_DataSet_4.xlsx-GO_MS_FB-Unnamed_339
Genes (13): ALKBH6, CALM3, DDR2, KCNMA1, KIF19, LMTK1, LPAR3, MYL4, NT5M, SGCD, TXNRD1, UBE2E3, UTS2R
